Source: Rummagene, which extracts columns of genes from supplementary tables. Genes are given as human symbols even where the study used another organism, and not in the table's order.

Genes (6): CAV1, FABP4, FBLN1, CSPG4, COL6A2, PCOLCE
Column: fcell-09-809620.nxml--Gene_symbol; fcell-09-809620.nxml--Ensembel_ID; fcell-09-809620.nxml--Hub_gene
Caption: regulate the expression levels of six hub genes through the miRTarBase and Targetscan databases (**Table 5**)  Upstream microRNAs (miRNAs) of the six hub genes (CAV1, COL6A2, FABP4, FBLN1, PCOLCE and CSPG4)CAV1COL6A2PCOLCEFABP4FBLN1CSPG4

Genes (82): RBP4, TPPP, IL6ST, SULT1E1, CSPG4, EPB41L2, NES, NFIA, EPHA4, ANKRD35, FBLN1, VIM, PCDH7, PDE4B, HSPA2, SRGN, ASB2, SGCE, LPAR2, SYNM, MAP3K8, CAP2, TACC2, PLSCR4, HS6ST2, SH3BGR, TGFBR3, COL4A6, BTG2, APOLD1, NNAT, EFEMP1, KCTD12, SYNPO, PLCD3, THBS1, S1PR1, JDP2, ECSCR, PCOLCE, SERPINF1, SOX7, WLS, STEAP3, FABP4, CST1, CYP27A1, OAT, MGP, RASGRP2, ANGPTL4, NUPR1, FERMT2, DKK1, IL33, AK4, PTX3, PDLIM4, SCARA3, PNMA1, DPYSL2, PSAT1, BCHE, PDE7B, FAM43A, ASS1, LYPD6B, EPHX2, SVIL, PRICKLE2, COL6A2, IGFBP6, OCIAD2, MAGEA6, CAV1, CFH, KLC3, CNRIP1, CCL2, PLIN4, PALM, COL6A1
Column: DataSheet1.doc-0-DEGs
Caption: Click here for additional data file

Paper: PMC8814447
